Paper: PMC5880621
Source: Rummagene, which extracts columns of genes from supplementary tables. Genes are given as human symbols even where the study used another organism, and not in the table's order.

Column: v1.xml-Table_1-Unnamed_0
Genes (20): NCAM1, CNTN1, EIF4A1, COL1A1, COL1A2, MCAM, CES1, ATIC, RPL3, TGM2, ALCAM, NCAM2, JAG1, FLNB, SYNE2, ACTA1, EPHA2, LGALS1, LMNB2, ITGB1
